Source: Rummagene, which extracts columns of genes from supplementary tables. Genes are given as human symbols even where the study used another organism, and not in the table's order.

Genes (21): CBX5 CTCFL EP300 GFI1B HOXA9 MAFG MAX OLIG1 OLIG2 OTP OTX1 OTX2 PKNOX2 PLAG1 PLAGL1 POU2F1 PTF1A SRF TOPORS TP73 VDR
Column: 41467_2026_77114_MOESM7_ESM.xlsx-Fig4A_C-Unnamed_9

Genes (108): ALX4 ARID5A ATF1 BHLHE23 CCDC6 CEBPA CREB1 CREB5 CUX1 CUX2 DMRT2 DMRT3 DMRTA1 E2F1 E2F8 E4F1 EBF1 EGR3 ELK1 EP300 ESR1 ESRRA ETV5 ETV6 EVX2 FOXN1 FOXO3 FOXP1 GBX2 GCM1 GLIS3 GZF1 HIF1A HLF HLX HMGA1 HOXA1 IRF1 IRF2 IRF9 KLF13 KLF16 KLF4 LHX2 LHX3 LMO2 LMX1B MAFB MEIS2 MYC MYCN MYOD1 NFATC2 NFE2L1 NFE2L2 NFIA NFIB NR2E3 NR2F2 NR3C2 NR5A2 NRF1 OTP OTX2 PAX2 PAX3 PAX5 PBX1 PKNOX2 PLAG1 POU3F2 POU6F1 POU6F2 PPARG PRDM1 PROX1 PTEN PTF1A RARA RBPJ REL RFX5 RORA RUNX1 RUNX2 RUNX3 SCRT1 SETDB1 SHOX2 SMAD4 SMC3 SOX5 SP3 SREBF2 STAT1 TBX21 TCF12 TCF3 TEAD1 TEF TFAP2C TFAP2E THAP1 UNCX ZBTB18 ZBTB7B ZNF263 ZNF423
Column: 41467_2026_77114_MOESM7_ESM.xlsx-Fig4A_C-Unnamed_34

Genes (77): AHR ALX3 ALX4 ATF1 ATF2 ATF4 ATF6 BHLHA15 CDC5L CREB1 CREB3L1 CREB3L2 CTCF CTCFL DBP EBF1 ELF1 EP300 ESR1 FOXC1 FOXG1 FOXJ3 FOXK1 FOXL1 HIC1 HMBOX1 HNF1A IKZF3 ISX KLF12 LHX5 LHX6 MAF MEF2A MEIS2 MYBL2 MYC NANOG NFATC1 NHLH1 NR2F1 NR2F2 NR3C1 OTX1 OTX2 PAX2 PAX4 PAX5 PAX7 POU2F1 PRDM1 RARG REST RORA RUNX3 RXRA RXRG SETDB1 SHOX2 SMAD3 SOX18 SOX2 SRF TCF3 TCF4 TCF7L1 TCF7L2 TF TFAP2A TFAP2B TFAP2E TRIM28 VDR VSX2 YY1 ZBTB18 ZNF143
Column: 41467_2026_77114_MOESM7_ESM.xlsx-Fig4B_E-Unnamed_39

Paper: PMC13616973 (part 5 of 5)
